Source: Rummagene, which extracts columns of genes from supplementary tables. Genes are given as human symbols even where the study used another organism, and not in the table's order.

Genes (149): ABTB1, ACADVL, ACSF2, ACVRL1, ADGRB3, ADIPOR1, AHI1, AIP, AJUBA, ALX4, APOC3, ASH2L, ATP1A3, ATP6V0D1, AUP1, B3GNT8, BRAF, CAPN3, CAV1, CAV3, CBLN1, CCKBR, CCL18, CD36, CD5, CD81, CDT1, CLEC6A, CNOT9, COXFA4L2, CXCL10, DCDC2, FEZF1, FOXJ2, GATAD2B, GPRC5B, H4C14, HIF1AN, IFNG, IL2, IL5, IL6, IMMP2L, INS, IRAG2, ISL1, ITGB3, JAK3, KCNE2, KCNJ3, KCNMB1, KDR, KPNA4, LACRT, LARS1, LGALS8, LHB, LTB, MAF, MAGED1, MAP2K1, MLH1, MOV10, MOV10L1, MSANTD1, MYDGF, MZB1, NDP, NOD2, NPHP1, NRCAM, NUP88, NUPR2, OMD, OR6C76, OR9G1, PGK1, PKIA, PLA2G4A, PLS1, POGLUT1, PPP1R8, PRKAA1, PRKCB, PRKCE, PRL, PSEN2, PSMA3, PSMB10, PSMC4, PSMC6, PTGS2, PTPN11, PTPRK, RARRES2, RASA1, RASIP1, RBL1, RCC1L, RDX, RHOC, RHOG, RNASE6, RNH1, ROPN1L, RPAIN, RPS3A, RSAD2, S1PR2, SCRN3, SDC1, SERPINB7, SHC1, SHMT2, SKP1, SLC2A10, SLC30A3, SLC9A2, SLF2, SOX10, SOX2, SOX9, SRD5A1, SRSF6, STARD8, STAT5A, STK4, SUPT5H, SYCP1, TCF4, TGFB2, TGFBR2, TH, TLR2, TNFAIP3, TNFRSF1B, TNFRSF4, UBE2L3, UBE2N, UBL5, UBXN8, USF1, USP13, VCP, WDR48, XPA, YBX1, ZFP36L2, ZMYND15
Column: bt-30-1-98-supple2.xlsx-GO_BP-Unnamed_745

Genes (151): ACVR2B, ADAMTS3, ADAMTS9, ADGRB2, AHRR, ALKAL1, ANTXR1, APOD, ARHGAP1, ARHGEF37, ATF7IP, ATM, ATP4B, ATP6V0E1, BAIAP3, BARX1, BMAL1, CAB39, CAMK2D, CAND1, CCL19, CD28, CD5L, CD80, CDHR2, CEACAM1, CERKL, DNAJB14, DYSF, EGFL7, EIF2AK4, FBXW5, GDF15, GSDMD, HHIP, HSD17B13, IL2RA, IL33, IL6, IL6R, INA, INS, IRAK1, ITGA1, ITPA, ITPKB, IWS1, JUN, KCNH6, KCNJ4, KCNK13, KCNN1, KDM4D, KIR2DL4, KLF3, KPNA5, LAMTOR4, LGALS9, LRP1, MAGEA1, MAGOHB, MAP2K4, MAP2K5, MAP2K7, MME, MYOM1, NCKIPSD, NDEL1, NDRG4, NEK4, NFE2L2, NLGN2, NMUR2, NPPA, NTRK1, NUP98, NXN, ODAM, OR5AK2, OR6C70, PAPPA2, PCBP4, PDGFA, PDHX, PFN3, PHLDB2, PIGZ, PIK3R3, PLA2G5, PLEKHA1, PLS3, PRDM12, PRKD1, PRLR, PSMA4, PSMC1, PSMC5, PTPRA, PTPRM, PYGO2, RASL10B, RHBDD1, RNASEL, RNF144A, ROCK1, RPS4X, SCN3B, SEMA4G, SERPINE2, SHMT1, SLC30A4, SLC9A3, SMC3, SMURF2, SOX10, SOX11, SOX9, SP3, SPATA9, SPRTN, SRF, SRR, SST, STAP2, STAT5B, SUMO1, SUPT6H, SUPV3L1, SYK, TBC1D5, TCF3, TCF7L2, TGFBR1, TGFBR3, THBD, TLR4, TNFRSF1B, TNFSF11, TNR, TRIM27, TRPV4, TXN, UBE2V1, UPF1, URI1, USF2, USP47, WAS, XRCC5, YBX3, ZDHHC16
Column: bt-30-1-98-supple2.xlsx-GO_BP-Unnamed_746

Genes (153): AARSD1, ABHD17A, ACKR3, AGRN, ANKZF1, AP3D1, ARHGDIB, ATP2B4, AURKA, BLVRA, C9, CACNA1S, CARD9, CBX4, CCL20, CCL3, CCNB2, CCND1, CD6, CD86, CXCL12, DDX4, DGKI, ELOVL4, ESRP1, GDF3, GFRAL, GINS4, GIT2, H2BC9, HDAC10, HVCN1, IFNB1, IKBKG, IL2RB, IL6ST, IL7R, INPP5D, IRAK2, IRGM, ITGA5, ITPK1, ITPR3, ITSN1, JCAD, KANSL3, KARS1, KCNJ5, KCNK12, KCNN2, KISS1, KLF4, L1CAM, LACRT, LAT2, LDLRAD4, LIAT1, LITAF, LMOD3, LPCAT1, LRP5, LYN, MAGEA2, MAP2K5, MESP1, MMP8, MTA3, MUC16, NFIB, NIPA2, NMI, NPPC, NR2C1, NTRK2, NUCKS1, NUGGC, NVL, OLR1, OR4N2, OR5B2, PDGFB, PICALM, PIH1D1, PIK3CG, PINK1, PKIB, PKN1, PLAGL2, PLXNB1, PNPLA3, POLR3K, PRDM13, PRKAA2, PRKAR1A, PRKCE, PRL, PRMT9, PRNP, PSMA5, PSMC6, PSMD1, PSME3IP1, PTPRD, PTPRO, RAB11A, RAB1B, RAB41, RAD18, RECK, RELA, RERE, RNF40, RNF5, ROBO1, RPL3, RPS4Y1, RUNX1, SIAH1, SLC12A9, SLC9A5, SOCS3, SOX10, SOX11, SPAG1, SPATA16, SPINT1, SPTBN4, SRY, SSTR1, STC2, STMN1, SYNGR3, SYT4, TAF1, TBXT, TDP2, TGFB1, TGFBR2, TGM2, THBS1, TMF1, TNFSF14, TNPO1, TP73, TRIM67, UBA52, UQCRC2, UVRAG, VPS37C, VRK3, WDR19, ZBTB7A, ZEB1
Column: bt-30-1-98-supple2.xlsx-GO_BP-Unnamed_747

Genes (153): ACAD10, ACTN2, ALMS1, APOBEC3G, APOE, ARHGAP11A, ARHGAP4, ASIC1, ASTL, ATOH1, ATP8B4, AURKC, BARX2, BBS1, BCL2, BLVRB, BRCA2, BRD2, BRSK2, BRWD1, BSG, CACNA2D1, CAND1, CAPN3, CCL17, CCL21, CCNE2, CD244, CD40, CDNF, CDY1, CHCHD6, CLTCL1, CNOT9, DBNDD2, DET1, EID3, ELP1, EXOC4, EZR, FOXRED2, FXR1, GALR2, IFNG, IL10, IL2RG, IL36G, IL7, INSIG1, IPO5, IRF1, ITGB2, ITPKA, JAG2, JPH1, KCNK16, KCNN3, KEAP1, KIT, LHX1, LTA4H, MAX, MCIDAS, NCR1, NCR3LG1, NEURL1, NGF, NLRP12, NPFF, NPR2, NR2C2, NSD2, NSUN2, NTRK3, OMG, OR4K2, OR5B12, OTULIN, PDGFRA, PDLIM7, PIGT, PIK3R1, PLCB2, PLCZ1, PLPP3, POLR1C, POU4F1, PPP1R1A, PRAMEF33, PRKACA, PRKAR1A, PRKDC, PRL, PROK1, PROX1, PRSS57, PSMA5, PSMA6, PSMC2, PSMD1, PSMD2, PTER, PTPRF, PTPRR, RAB15, RBL2, RBM23, RET, RMND5B, RNF20, ROBO2, RPL4, RPS5, SAMD5, SELL, SFPQ, SH2D1A, SHMT2, SHROOM3, SKOR1, SLAMF1, SLC11A1, SLC17A7, SLC27A1, SOX15, SPAG4, SPIRE2, SPTBN4, SRF, SSTR2, STMN1, TAF9, TAL1, TATDN1, TBC1D7, TCF12, TGFBR3, TH, THBS1, TMEM163, TMSB4X, TP53INP1, TPBG, TSPO, TSSK1B, TWSG1, UBB, UBR5, UFD1, VCP, VPS35, YEATS2, ZNF608
Column: bt-30-1-98-supple2.xlsx-GO_BP-Unnamed_748

Genes (155): ACAT1, ACTB, AGBL5, AIM2, ALDH8A1, APOC4, ARAF, ARF6, ARHGEF11, ATRX, BBS2, BFAR, BLM, BMP3, BRAF, BRIP1, BTC, BTF3, CACNB1, CALR, CAMK2D, CCL22, CD40, CD40LG, CDCA3, CDK5RAP1, CDK5RAP2, CDKL1, CHRNA10, COXFA4L2, CPTP, CUL7, CX3CL1, CXCL16, DCTN5, DGKZ, DMAC2, DOK3, FATE1, FBXL18, FZD5, GET1, HES3, HOMEZ, IFNG, IFT20, IGL, IL11, IL23A, IL3, IL7R, IMMP2L, INSR, IQGAP1, IRF2, ITPKB, JAK2, KCNJ6, KCNN4, KDM4D, LAMTOR4, LCK, LEP, LGMN, LNPEP, LTBP2, LURAP1, MACIR, MAP3K7, MAPK1, MAPKAPK2, MBD1, MCL1, MCM8, MKS1, MLST8, MMP9, MOSPD1, MTA1, MTPAP, MYO18A, NEUROD1, NGFR, NPY5R, NUDT16L1, NUP43, OAS2, OGG1, OPCML, OR4Q2, OR5AN1, PDE2A, PECAM1, PICALM, PIN1, PLCD1, PLXNA4, PRAMEF19, PRKACB, PRKCZ, PROX1, PSMA6, PSMA7, PSMC3, PSMD2, PSMD3, PTN, PTPN6, PTPRG, RECQL, RELN, RET, RNF4, ROM1, ROR2, RPL5, RPS6, RSAD2, SIAH2, SKAP1, SLC12A1, SLC4A11, SLC4A4, SP1, SP2, SPAM1, SPCS3, SSTR1, SSTR3, SUOX, SYT12, TBC1D10C, TBX20, TCF7L2, TCP11, TGM5, THBS1, THBS2, THRA, TMEM165, TNF, TNFRSF8, TRAF6, TRPC5, TSPO, UBC, UBL4A, UNG, USP47, VDAC1, VPS35, WASHC2A, XRCC5, ZFHX2, ZNF830
Column: bt-30-1-98-supple2.xlsx-GO_BP-Unnamed_749

Genes (147): ABCE1, ACR, ALKAL1, AMIGO3, ANGPTL8, ANKZF1, APOE, ARG1, ASPA, ATP6V1D, ATP6V1E2, AZIN1, BAP1, BBS2, BBS4, CACNB2, CALML5, CAMK1, CCL23, CD33, CD36, CD3E, CD40LG, CD44, CFLAR, CGGBP1, CRNN, CXCR2, CYTH2, DACT1, DDR2, DSN1, DYNLT1, DYSF, EPB41L5, ERBIN, FAM110C, FNIP2, FOXL2, FOXN1, HYAL2, IGLL1, IL13, IL33R, IL3RA, INO80, IRF3, ITGB3, IVD, JUN, KCNJ8, KCNQ1, KDM2B, KNL1, L3MBTL4, LCP2, LFNG, LMNA, LTF, MACC1, MAPK3, MDFI, MEF2A, MIA3, MMP14, MND1, NDC1, NETO2, NEUROD2, NHERF1, NKX6-1, NMUR2, NOD2, OPA1, OR4D10, OR4K13, P2RY12, PDIA2, PDX1, PITX3, PLA2G6, PLCL1, PPP1R2, PPP2CA, PRAMEF12, PRAMEF20, PRKACG, PRKAR1B, PROP1, PSAP, PSEN1, PSMA7, PSMB1, PSMC4, PSMD3, PSMD4, PTPN11, PTPRK, RAB7A, RAD54L, RELA, RELN, RGP1, RILPL1, RIOK2, RIT2, RMND5A, RNASE12, RORB, RPS6KA1, RUNX3, SEMA4C, SEMA5A, SLC12A2, SLC17A6, SLFN11, SPSB1, SPTA1, SSTR2, SSTR4, ST8SIA2, STYXL1, SULT2A1, TACC1, TBX1, TCP1, TGIF2, THBS4, THPO, THRB, TK1, TNN, TOMM20L, TP53, TRH, TRPA1, TRPC6, TSPO, UBE2I, USP17L1, VAV1, VIM, WNK1, WNT4, WRN, ZFP36L1, ZP3
Column: bt-30-1-98-supple2.xlsx-GO_BP-Unnamed_750

Genes (152): ADA2, ADAM17, ADIPOQ, APOM, AQP1, ARG2, ARHGAP5, ARTN, ATP6V0E1, AVPI1, BBS4, BCR, BMAL1, BMF, BMI1, BMP4, CACNB3, CALM1, CARD9, CARTPT, CCDC88A, CCL24, CCNB3, CCNJ, CD47, CDK1, CLDN20, COLQ, CTTNBP2NL, CYP26B1, DCLK1, DGAT1, DNER, DYRK3, FKBP6, FZD5, FZD9, H2BC17, HDAC3, IGF1R, IL1B, IL4, IREB2, IRF2BP2, IRF4, ITPKB, ITSN1, JUP, KARS1, KAT2B, KCNJ9, KCNQ2, LIF, LOX, LPA, LPIN3, LRFN4, MAGED1, MAGI2, MAGT1, MAP3K15, MAPK7, MDM2, MEF2C, MNDA, MT3, NDUFAF2, NETO1, NEUROG1, NME1, NTRK1, NUMA1, NUP133, OAS3, OPRK1, OPRPN, OR4D9, OR4K17, OSMR, PCDHGB4, PCID2, PDGFRB, PLAT, PLXDC1, PPP1R11, PPP1R3C, PPP2CB, PRAMEF8, PRKAR2A, PROX1, PSEN1, PSMA1, PSMB1, PSMB2, PSMC5, PSMD4, PSMD5, PSMF1, PTPRA, PTPRM, RASIP1, RCC1L, RCCD1, RHOA, RHOB, RNF34, ROBO1, RP1, RPGR, RPL7, RWDD1, SCRT2, SEMA3F, SGPP1, SHC1, SHMT2, SLC12A3, SLC12A9, SPINK1, SPOCK1, SRPK2, SSH1, SSTR3, SSTR5, STAR, STRA8, SUFU, SYK, TBC1D26, TBX2, TEAD2, TERT, THRA, THY1, TIAM1, TK2, TM6SF2, TP53BP2, TRPC7, TSC1, TSHB, TSHZ3, TSSK6, UBE2L3, UPF1, USP17L2, VAV2, VRK2, XPA, ZBTB7A, ZRANB3, ZW10
Column: bt-30-1-98-supple2.xlsx-GO_BP-Unnamed_751

Genes (151): ACSBG2, ACVRL1, ADAMTS1, ANLN, AQP9, ARHGAP6, ARPIN, ASPG, ATRIP, BARHL1, BLMH, BLOC1S3, BRIP1, BTD, BUB3, C5AR1, CACNA2D2, CACNB4, CAVIN4, CCL25, CD200, CD4, CD9, CENPL, CFC1, CFP, CHD8, CLDN11, CXCL9, DCHS1, DEFB135, DLG5, DNAJC30, DOT1L, DPF2, DUOXA1, EDA2R, EIF4H, EIF5A2, EPPIN, EZR, FBXL17, FBXO11, FERRY3, GPRC5B, IFT57, IL10, IL17A, IL1R1, IL5, IRF5, ISG15, JAK2, KARS1, KAT2B, KCNJ10, KCNN4, KCNQ3, KLF10, LIG1, LMO4, LOXL2, LYN, MAPK1, MBD3L1, MDM4, MTR, MYO18B, NCOR1, NFATC1, NME2, NR1D1, NR2F1, NR4A3, NUDT11, OPRM1, OR10V1, OR4N5, PADI6, PAF1, PBLD, PDE3A, PDPK1, PICALM, PLA2G12A, PLAU, PLCG1, PPL, PPP2R1A, PRAMEF17, PRKAG1, PRKAR2B, PRKCD, PSEN1, PSMA2, PSMB3, PSMC6, PSMD6, PSMD7, PTPRD, PTPRO, RAB3A, RAB7A, RASSF5, RBMXL1, RCC2, RHOA, RHOG, ROCK1, ROR2, RPE65, RPL3, RPL7A, RPS6KA3, RTN4, S1PR4, SELENOK, SHC1, SHH, SIX1, SLC12A4, SLC17A7, SLC25A28, SLX1B, SPINK2, SPMIP6, SPP1, SSR1, SSTR4, STAT1, TAF2, TAOK3, TBC1D4, TBX5, TCIM, TIE1, TIMP1, TKT, TLR2, TMBIM6, TP73, UBE2N, UFSP1, UGGT2, UMODL1, VSTM5, WNK2, XPO1, ZBTB2, ZFAND2A, ZFP36L1
Column: bt-30-1-98-supple2.xlsx-GO_BP-Unnamed_752

Genes (152): ABRAXAS1, ACSBG2, ADGRB3, ADTRP, AIMP1, AKAP4, AREG, AREL1, ARHGAP1, ARL5C, ASTN1, ATG10, AURKB, AVP, B2M, BBS7, BCR, BHLHE40, BMP5, BRSK1, C1orf35, C2, CACNG1, CAPN1, CARS1, CBFB, CD14, CELF6, CFAP100, CHMP1B, CHRNA10, CLOCK, DEFA1B, DEFB136, EDEM3, EEF1E1, FBXW5, FZD4, GAREM1, GHRL, GPR152, GPRC5B, HAP1, HELT, IGF1, IKBKE, IL12A, IL18, IL1RN, IL32, IL5RA, INKA2, IRF4, IRF6, JARID2, KATNAL1, KCNJ11, KCNS1, KIR2DL1, LEP, LIG3, LRP1, LRSAM1, LYZ, MAP10, MAPK11, MAPK3, MAPKAPK5, MECP2, MEIS3, MICAL1, MINK1, MIP, MPL, NELFA, NFATC2, NKX2-1, NOG, NOTCH1, NSUN4, NUMA1, OR11G2, OSM, PA2G4, PARP9, PCID2, PDE2A, PDE3B, PFKL, PHF12, PHF23, PLAUR, PLCG2, PPP1CA, PRKAR1A, PRKCA, PRKCE, PROK2, PSMA3, PSMB2, PSMB4, PSMD1, PSMD5, PTGES2, PTPRM, PTPRS, RABGGTA, REST, RHBG, RHOB, ROS1, RPL4, RPL8, RPS6KB1, SALL4, SERPINB12, SFRP1, SIAH2, SINHCAF, SLC26A6, SLC27A1, SLC34A1, SMG8, SPATA22, SPINK6, SPP1, SPTBN2, SRGAP3, STAR, STAT1, STAT3, TAF10, TARS1, TBX6, TERF1, TGFB1, TICAM2, TIMP2, TJP2, TLR2, TLR3, TMEM175, TMSB4X, TNMD, TRAF4, TRIM24, TULP3, TWNK, UBE2V1, VTN, XCL1, XRCC5
Column: bt-30-1-98-supple2.xlsx-GO_BP-Unnamed_753

Genes (152): ACTA1, ADGRG6, ANGEL2, APOE, ASCC2, ATP13A1, ATP2B4, BCL11A, BMAL2, CAB39, CAPN3, CCR2, CCSER2, CD14, CD34, CD47, CD58, CDC20, CDK5RAP3, CELF5, CEP290, CHFR, COL5A3, CRLF1, CX3CL1, CYP3A43, DEFB134, DUOXA2, DYRK2, ECSCR, ELOVL3, ENY2, F2RL3, FOXK2, FZD9, GALR2, GDF6, GJA10, HCN1, HORMAD1, HVCN1, IK, IL12B, IL33, IL4, IL6, IRF7, IRS1, ITCH, JUN, KCNJ11, KCNJ12, KCNS2, KDM3A, KIF7, KIR2DL2, LFNG, LIG4, LOC102724197, LRFN3, LTA4H, MADD, MAPK3, MED1, MEF2A, MICAL1, MPO, MTA2, MTMR3, MYB, MYDGF, NCF1, NFIA, NPY, NR2E1, NUDT19, NUMBL, OPA1, OR11H7, OR6X1, P4HB, PABPC3, PDE3A, PDE4B, PGAM1, PGLYRP4, PIAS1, PIH1D1, PLEK, PPP1R7, PPP2R2A, PRKCB, PRKCD, PRNP, PSMA4, PSMB3, PSMB5, PSMD2, PSMD8, PTGES, PTPRZ1, PTTG1, RABGGTB, RAC1, RAPGEF2, RFC1, RNF207, ROBO1, RPE65, RPL38, RPL5, RPL9, RPS6KB2, RSPO3, SERP2, SERPINB11, SERPINF1, SESN2, SGSM2, SIAH1, SLC17A6, SLC1A2, SLMAP, SMARCA4, SOCS1, SPIRE1, SRC, ST6GALNAC5, STAT1, STAT3, STAT5B, STRA6, TAL1, TAT, TBX15, TERT, TIMP3, TLR3, TPI1, TPR, TRIP10, TRPM1, TSPO, UCHL1, ULBP3, USP40, USP46, WAS, WDR19, XPO1, YWHAB, ZBTB4
Column: bt-30-1-98-supple2.xlsx-GO_BP-Unnamed_754

Genes (152): AKR1B10, ANO2, ARHGAP4, AXL, BAK1, BBS7, BCR, BEND3, BMP6, C3, CASQ1, CATSPER4, CAV1, CCDC40, CCK, CD177, CD22, CD74, CD9, CHMP4C, DHX33, DNAJB11, DYSF, EIF2AK4, ENTPD8, EPS8L3, FEZF1, GEMIN4, GFUS, GPATCH2, GSDMD, HMGN3, IGF2, IGHMBP2, IKBKB, IKBKE, IL13, IL33, IL6, IL6R, ILF2, ISG20, ITGAV, KARS1, KCNAB1, KCNJ13, KCTD10, KIF14, KIR2DL3, KLHL15, KRT20, LACRT, LAG3, LAMP1, LGALS3, LHX9, LLGL2, LTF, LYN, MAD1L1, MAPK7, MEF2C, MMP9, MOSMO, MYCBPAP, MYCL, NEUROD4, NFATC3, NMNAT1, NPHP1, NR2E1, OPRM1, OR11H4, OR6M1, PAFAH1B1, PAPLN, PDE3B, PDE4D, PDE5A, PGC, PIK3R3, PLCL1, PLIN1, PNPLA4, PODXL2, POFUT3, PPAT, PPP1R3G, PRDM1, PRDM12, PRKAR1B, PRKCE, PSMA5, PSMB4, PSMB6, PSMD3, PSMD9, PTPRO, RAB11FIP1, RABGAP1L, RAC2, RFC2, RILP, ROCK1, ROCK2, RPA1, RPL10, RPL30, RPS6KA1, RPS6KA5, RPS7, RSPH1, SEMA4A, SESN2, SFRP2, SKP1, SLC2A1, SLC44A2, SLF1, SLX4, SMARCB1, SMG9, SOCS5, SRF, SRPK1, STAT3, STAT5A, STIMATE, STK3, STMN1, SULT1E1, SYT17, TBCD, TBX3, TBXAS1, TESK1, THRB, TIMP4, TLR4, TMF1, TNFSF4, TP53I11, TRPV5, UBA6, UCN, USP14, VANGL2, VPS11, WEE2, WIPF1, XRCC4, YWHAE
Column: bt-30-1-98-supple2.xlsx-GO_BP-Unnamed_755

Genes (150): AACS, ABCG5, ACOX2, AHNAK, ALKAL1, ALOXE3, AREG, ARHGAP1, ARHGAP4, ARHGAP44, ARHGDIA, ATP8A2, ATXN3L, BMAL1, BMP2, BMP7, BRCA2, BRSK2, BTG4, C4A, CAV1, CAV3, CBLN1, CCKBR, CCL28, CCN1, CD163, CD22, CD81, CEP97, CHD8, COXFA4L3, CPAP, CTDSPL2, CUL4B, DCAF11, DUSP22, ENHO, GPATCH3, GPR37L1, GRHL3, HNF1B, HPS4, IFT57, IL17D, IL1B, IL6ST, ILF3, ISL1, ITGB3, JCHAIN, KCNJ14, KCNS3, KDM3A, KHK, KIR2DL4, KLF4, LAT2, LDLR, LLGL1, LPCAT1, LXN, MAP2K1, MAPK8, MEIS2, MFF, MINK1, MUC5B, MYH10, NECTIN1, NFATC4, NPTX1, NRARP, NUMBL, OCA2, ONECUT2, OR10G4, OR5AU1, OTX2, P2RY12, PARN, PDE4D, PDXP, PGM1, PHF14, PICALM, PINK1, PLA2G6, PLCD4, PLTP, PLXNA4, PPP1R8, PRKAR2A, PRKCD, PSMA6, PSMD10, PSMD4, PSMD7, PTCH1, PTPRS, PUM1, RAF1, RAPGEF6, RFC3, RGMA, RHOF, RPA2, RPAIN, RPL11, RPL39, RPL7, RPLP1, RPS6KB1, RPS8, RPSA, RS1, RTP3, RUNX1, SERPINE1, SFRP1, SHROOM2, SLC2A4, SOCS5, SPRTN, STAM, STAT5A, STAT5B, STK3, STK4, TBCE, TDG, TDO2, TFAP2B, THNSL2, THY1, TLCD3B, TMEM63C, TMF1, TNF, TNFRSF9, TRPC7, TYMS, UBE2V2, USP14, USP15, USP40, USP42, UVRAG, XRCC5, YWHAG
Column: bt-30-1-98-supple2.xlsx-GO_BP-Unnamed_756

Genes (154): ABCC1, ABCG8, ACADVL, ACAT1, ACOX3, ADAM19, ADGRG1, AKIRIN1, ALKBH4, APP, ARHGAP17, ATG16L2, ATP8B4, BBS4, BCO1, BCR, BMP8B, BRK1, CACNA1G, CASQ2, CCRL2, CD74, CDC27, CUL5, CYP26B1, DNAAF3, DTNBP1, DUOX2, GHRL, GINS4, GJC2, GOPC, GXYLT2, IL10RA, IL17A, IL6R, IL7, ILK, INAVA, IQSEC1, ITGA2, JPH2, KCNJ15, KCNK16, KEL, KIF26B, KIR2DS1, L1CAM, LAMP2, LCAT, LCK, LEP, LGALS9, LMNA, LRRC14, LYN, MAGEL2, MAP2K5, MASTL, MEN1, MIDN, MIER1, NFE2, NIBAN2, NLRP12, NPTX2, NR2C1, NSD2, ODF1, OR10G7, OR4M2, OXT, PAK1, PARP6, PCBP1, PDE8A, PHB1, PINK1, PIWIL1, PLEKHO2, PLG, PLSCR3, PPP1R1B, PPP2R5C, PRKCE, PRKCG, PSMA7, PSMB5, PSMB7, PSMC2, PSMD5, PSMD8, PTEN, PTPRB, PTPRZ1, RAP2A, RAPGEF2, RASSF2, RBM4B, RBP3, RFC4, RPA3, RPL12, RPS27A, RPS3, RPS6KA3, RPS9, RUNX1, RXRA, SEC14L1, SFRP2, SKIL, SKP2, SLC3A2, SLC4A7, SLIT2, SNCA, SPIRE2, SPOP, SSTR1, STAT5B, STK26, STK4, STX3, STXBP3, TARM1, TBC1D10C, TCF7, TERT, TFDP1, TH, TIAM1, TMEM38A, TNF, TNFAIP2, TNFAIP3, TNFSF11, TP63, TRAPPC9, TRH, TRIP13, TYR, UBA6, USP10, USP17L2, VAMP3, VAV2, VEGFA, YTHDF2, YWHAB, YWHAH, ZFHX3, ZFP36L1, ZFYVE9
Column: bt-30-1-98-supple2.xlsx-GO_BP-Unnamed_757

Genes (149): A4GALT, ACOD1, ADIPOQ, AGTRAP, AKIRIN2, AP3D1, ARHGAP12, ARHGAP25, ARHGAP5, ARHGDIB, ATAD5, ATP5F1B, ATP6V1E2, AURKA, BAX, BDKRB2, BMP2, BNIP3, C1GALT1C1L, C1QC, C4B, CADPS2, CASP8, CDC42SE1, CHMP5, CIITA, CTDSPL2, CUL4A, CXCL8, DNAJC3, DNAJC5, DYNC2I2, ELOVL3, EPB41L4B, ERO1B, FAS, FSCB, GJC2, H2AC25, HAUS6, HAUS8, HDAC8, HDAC9, IL11, IL33R, ILK, ING1, INS, ITGAL, ITPKB, JMJD4, JPH4, KCNJ16, KCNN4, KCTD17, KDM3A, KIF5B, KIR3DL1, KIT, LAMTOR3, LGALS1, MACROH2A1, MAEL, MSH2, MUC21, MYMK, MYO7A, NFE2L1, NKX3-2, NOD2, NR2C2, NUDT15, NUDT16L1, ODF2, OR4F6, OXTR, PCBP2, PKN1, PPP2R5C, PRDM9, PRDX1, PRKAR2B, PRKX, PSMB6, PSMB8, PSMC3, PSMD11, PSMD7, PTPN2, PUM1, RAB34, RAB3A, RAP2B, RB1CC1, RBP4, RBPJ, RFC5, RGN, RHBG, RPL13, RPL3, RPL7A, RPS10, RPS27A, RPS6KB1, RPSA, RTN4, RUNX3, RYK, SERPINA1, SERPINB7, SERPINF2, SERPINI1, SFRP5, SLC11A2, SLC25A2, SLC5A5, SLIT2, SMPD1, SMYD3, SSTR2, ST18, STAT3, STIL, STK26, STX4, SVBP, SYT1, TEX19, TFAP2C, TFDP2, TIMP2, TLR2, TMEM38B, TNFAIP3, TNFSF14, TRPM8, TXNDC2, UBE2Z, UBXN6, USP3, VEGFA, VEGFC, WFDC8, WNT5A, YWHAE, YWHAZ, ZEB1, ZFP36L2
Column: bt-30-1-98-supple2.xlsx-GO_BP-Unnamed_758

Genes (152): ACTB, ANKRD27, ARG1, ARHGAP6, ARHGDIG, ARL2, ARRB1, ATP13A1, ATRX, BBS10, BBS7, BCL11B, BST1, BTD, BTG1, C1QBP, CBFB, CD27, CDC34, CDK1, CDKL5, CEP192, CNOT8, CXCR1, DBNDD2, DDO, DOK3, EIF2A, FBXO30, GDF3, GDF6, HDAC4, HLTF, HSP90B1, IDO1, IFIH1, IHH, IL12A, IL1RAP, ING2, INSIG1, ITGAM, ITPR1, KDR, KIR3DL2, LARS1, LATS1, LCP1, LDHC, LGALS3, LHX2, LIMD1, LRRC52, MAP3K20, MATR3, MCM8, MCU, MITF, MSN, MYOC, NDE1, NDFIP1, NDRG4, NECTIN1, NFE2L2, NRCAM, NUDT15, OPN1LW, OR4F15, OR8B3, OSMR, P2RX4, P2RY12, PAK2, PICK1, PIK3CA, PLCZ1, PLN, PLSCR4, PNLIP, PRDM6, PRKCA, PRKCG, PRKD1, PRL, PSEN1, PSMB1, PSMB7, PSMB9, PSMC2, PSMC4, PSMD12, PSMD8, PSMD9, PTPRM, PTTG1IP, PYCR3, RAB13, RAB9A, RAD54L, RARRES2, RHOJ, RPEL1, RPL15, RPL3L, RPL8, RPS11, RPS15A, RYK, RYR1, SERPINB6, SERPINE1, SESN2, SFMBT2, SLC12A8, SLC25A23, SLC27A1, SLC39A10, SLC4A11, SLC6A1, SOCS1, SOCS3, SOD1, SRCIN1, SRSF6, SSTR3, STAT5A, STC1, STX7, TCF15, TEX14, TGFB1, TIFAB, TNFRSF1A, TNFRSF1B, TNFSF12, TNFSF15, TNFSF9, TNNI3, TOP2A, TPRKB, TRIAP1, TRIL, TRPC1, UBE2I, UBE2W, USP17L2, VIM, VLDLR, XBP1, ZFP36, ZNF541
Column: bt-30-1-98-supple2.xlsx-GO_BP-Unnamed_759

Genes (155): ADAM15, ADAM9, AIP, AR, ARHGAP28, ARHGDIA, ARL3, ASCL1, ATF1, ATP6V0C, ATP6V0D1, BAD, BAX, BDNF, BRDT, BTC, BUB1, C3, CALM3, CARD9, CASP8, CASP8AP2, CASR, CASTOR1, CD36, CD6, CD80, CLOCK, COX19, CUZD1, CXCR2, DDRGK1, DNAJC30, DRC9, DSN1, EIF5A2, EXOSC3, FATE1, FBXL12, FBXW7, FOXP2, HAP1, HDAC8, IKBKB, IL12B, IL2RB, ING2, INHBA, INO80, ITGB1, ITPR2, KCNMA1, KIF5B, KIT, KPNB1, LBP, LDLR, LEP, LFNG, LIMS1, MT1G, MTSS1, NCF1, NECTIN2, NFIB, NHERF1, NIPAL3, NR1H4, NRTN, OPRK1, OR7G2, OR8A1, P2RX7, PDE5A, PFKFB1, PGM2, PIK3CB, PINK1, PLA2G6, PML, PNLIPRP1, PPP1R10, PPP2R3A, PRKCD, PRKCH, PRKCQ, PRNP, PROP1, PSMB10, PSMB2, PSMB8, PSMC3, PSMC5, PSMD10, PSMD13, PSMD9, PTGIS, RAB14, RAC1, RBX1, RCVRN, RHOA, RING1, RPL17, RPL5, RPL9, RPS12, RPS19, RYR2, SERPINB2, SHISA8, SIX1, SLC13A3, SLC39A7, SLX4, SMAD2, SMAD3, SORL1, SOX17, SOX4, SPATA2, SPATA22, STAT5B, STK11, STXBP1, SYT4, TAOK2, TCF21, TGFB2, TLCD3B, TLR2, TMEM63C, TNP1, TP53BP1, TPH1, TPR, TRH, TRIB3, TRIM25, TRIP12, TRPC3, TRPV4, TYMS, UBE2L3, URI1, USP17L2, USP44, USP5, VLDLR, WARS1, XRCC5, YBX3, ZC3HC1, ZEB2, ZIC1
Column: bt-30-1-98-supple2.xlsx-GO_BP-Unnamed_760

Genes (152): ACTN4, ADIPOQ, ARG2, ARHGEF10L, ARL6, ASH1L, BAD, BAG3, BDKRB1, BDNF, BOK, C3, C4BPA, CASQ1, CD164, CD86, CENPS, CNTLN, CRPPA, CTNNBIP1, CUL4B, CXCL10, DYNLT3, EED, EXOSC1, FGF18, GPRC5A, HM13, HMGN3, IL10, IL12RB2, IL1A, IL26, IL5, INHA, IRS2, ITGA3, ITGB2, ITPR3, JPH2, KCNE2, KCNMB1, KISS1, KLRB1, KMT2E, LCN2, LEP, LGALS1, LGALS9, LGR6, LLGL2, LONP2, LRP6, MACIR, MAGI2, MAGT1, MAIP1, MAP10, MAP3K10, MBIP, MEPCE, MEX3D, MFHAS1, MYB, MYRF, NAB1, NFIC, NPSR1, NR2E1, NR4A3, NTF3, OPRL1, OR6C1, OR7G3, OVOL2, PA2G4, PAK1, PAK3, PAQR8, PARP10, PCGF6, PDGFRA, PDXP, PEAK1, PELI1, PFKFB2, PIK3CD, PINK1, PJA2, PLEKHN1, PMP22, PNLIPRP2, PRAMEF33, PRKCI, PROX1, PSMB3, PSMB9, PSMD10, PSMD6, PTAFR, RAC2, RBAK, RDH5, RGN, RHOU, RLF, RNF121, RPL10, RPL18, RPL23, RPS13, S100A7, SAFB2, SALL1, SCARB1, SELENON, SERPINB9, SFPQ, SLAMF1, SLC6A3, SLC9A7, SMAD3, SMAD4, SOS1, STAT3, STC1, STXBP3, SULT2B1, SUMO3, SYK, TACC1, TBX20, TCOF1, TGFB3, TMEM100, TMEM150C, TMEM259, TP53, TP73, TRAF6, TRIM26, TRPA1, TRPC3, TRPC6, TWNK, UBE2W, UBE3A, USP46, WNT5A, YES1, ZBTB16, ZMYND15
Column: bt-30-1-98-supple2.xlsx-GO_BP-Unnamed_761

Genes (151): ACER3, AIFM1, ARHGDIA, ARRB2, ASCL2, ATP6V0D1, ATP6V0E1, BBS4, BCL2, BCL6, BGLAP, BSG, C1QA, C3AR1, CAMK2A, CBL, CD9, CDC6, CLEC6A, CNTN3, COX4I2, DPM3, DYNLT1, EEA1, ESYT3, FBH1, FBXW7, FGF19, FZD5, GJC2, GTF3C4, HDAC7, HES4, IFT20, IL12A, IL13, IL1B, IL20, IL20RB, ILK, INHBA, INS, ITGA4, ITGB6, JAK2, KCNN2, KIF3B, KIT, KLRC1, LEP, LGALS9, LHX1, LLGL1, LMAN1, LRP5, LZTS2, MAPK1, MCOLN1, MCOLN3, MYH9, MYOZ1, NAB2, NFIX, NHLRC1, NKAIN1, NRP2, NSUN2, NTF4, OPRM1, OR6C75, OR7A10, PAFAH1B1, PBK, PELI2, PFN1, PIK3R1, PIP4K2C, PITPNM1, PKN1, POLDIP3, PPP2R1A, PRAMEF1, PRAMEF19, PRKCE, PROS1, PRPH2, PSEN1, PSMB10, PSMB4, PSMC1, PSMC4, PSMC6, PSMD11, PSME1, PTCH1, PTGES2, PTGS2, RAC3, RAPGEF2, RHBDD1, RHOA, RIMBP3, RPL10, RPL11, RPL18A, RPS14, RRP15, RTN4R, S100A12, S100A7, SACK1D, SAP30, SCARB2, SERPINB10, SFTPD, SLC26A6, SLC41A2, SLC6A4, SMAD4, SORT1, SOX2, SPIRE2, SPOCD1, SRI, STAT5B, STK3, SUCNR1, SUMO2, TAF1, TBXT, TDG, TIAM1, TNFRSF14, TNFRSF8, TPD52, TPR, TRIL, TRPM2, TSC1, TSG101, TST, UBE2G2, UCN, UFM1, VAMP7, WNT3, WNT7B, ZAP70, ZNRF3, ZRANB1, ZYX
Column: bt-30-1-98-supple2.xlsx-GO_BP-Unnamed_762

Genes (149): ABCC8, ACP5, ADAMTS12, ARHGAP22, ARHGEF5, ARL1, ARRB2, ATP10D, B2M, BACH1, BCO2, BMAL1, BMP4, BRSK1, BTC, BUB1B, C1QTNF12, CACNA1F, CBLB, CCAR2, CD28, CEACAM1, CEACAM6, CEP290, CLDN5, CRACR2A, CRIPTO, CUL4A, CXCR4, CYP4F12, D2HGDH, DEFA1B, DEFB131A, DERL3, DNAJC30, DOK5, EIPR1, FBXL8, FOXO4, HDAC3, HYDIN, IL12B, IL15, IL2, IMPDH2, INHBB, INSIG1, ITGAL, ITIH4, JAK3, KCNN4, KDR, KLF4, KLRD1, KRAS, LEPR, LGALS9, LIF, LIN7C, LMAN1, LMO3, MAPK3, MTSS1, NAGLU, NFKB1, NOA1, NRP1, NTRK1, OR1D2, OR6C76, PAIP2B, PAK2, PDGFRB, PELI1, PFN2, PIAS4, PIGR, PIN1, PINK1, PJA2, PKMYT1, PKN2, PPM1D, PRAMEF2, PRAMEF20, PROX1, PSKH1, PSMC1, PSMC2, PSMC5, PSMD12, PSME2, PTEN, RAB1A, RAB7A, RAP1A, RAPGEF2, RDX, REG3A, RGR, RIC8B, RIN1, RIPK2, RNF10, RNF121, RNF2, RPL11, RPL12, RPL19, RPS15, S100A8, SAA1, SCN5A, SEMA3G, SERPINE1, SLC16A12, SLC22A16, SLC39A10, SLC39A13, SLC8A1, SMAD1, SMAD7, SOX4, SOX9, SPIRE2, SRF, STC1, STEAP4, STK4, STX7, SYT7, SYTL4, TAC1, TADA2B, TAL1, TLR1, TNFSF8, TPO, TRAF7, TSC1, TSC2, TTC19, TXNDC5, UCP1, UGCG, WNT11, WNT4, WNT5A, YARS2
Column: bt-30-1-98-supple2.xlsx-GO_BP-Unnamed_763

Genes (144): ADAM17, AIM2, ARG1, ARHGDIA, ARHGDIB, ARL1, ARRB1, ASIC1, ASPH, AURKA, BMP4, BRCA1, BRD2, C4BPB, C5, CABS1, CCL1, CD63, CEMIP, CFAP46, CFLAR, CHDH, CLEC7A, EFCAB7, EIF1AD, FADD, FBXL8, FCF1, GORASP1, GSTO1, HACD4, HAMP, HAO1, HAP1, IL16, IL18, IL4, INHBC, INS, INSR, ITGAM, ITK, IYD, JPH1, KCNA1, KCNQ1, KEAP1, KISS1, LDB1, LGR4, LIG4, LOC102724197, LRSAM1, MAGEA2, MASTL, MCM8, MED10, MFN2, MIS12, MMP12, MYOCD, NAP1L1, NBN, NCF1, NFKB2, NIPAL2, NIPAL3, NR1H4, NSFL1C, NTRK2, OR10K2, OR6C70, ORAI1, OVGP1, PAK1, PAK3, PAWR, PEA15, PIK3CA, PIP5K1A, PITPNA, PKN1, PLEKHO2, PPP2R1B, PRKCZ, PRKD1, PRPSAP1, PSMB5, PSMC2, PSMC3, PSMC6, PSMD11, PTCH1, PTGDR, RAB3A, RAP1GAP, RECQL4, REP15, RET, REXO4, RGS16, RHOA, RNF146, RNF185, RPL12, RPL13, RPL21, RPS15A, S100A9, SCN10A, SDC2, SGIP1, SLC1A1, SLC39A10, SLC8A3, SLIT2, SMAD2, SNCA, SNPH, SPDL1, SPHK2, SPTA1, STAR, SYK, SYNPO2L, TAL2, TERT, TFAP2A, TLR2, TLR9, TMEM175, TNF, TRAF6, TRIM33, TSC2, TSPAN14, UCP2, UGDH, USP14, USP7, VAMP2, WNT7A, XRCC5, ZP3
Column: bt-30-1-98-supple2.xlsx-GO_BP-Unnamed_764

Genes (148): ACAT2, ACTR8, ADIPOQ, AIM2, ALDH1A2, ALKBH4, ALKBH7, ARG2, ASH1L, ATP6V0D1, ATP6V1H, AVPR1A, BAIAP2L1, BCL6, BNIP3, C1GALT1, C5, CABP4, CACNB3, CALCR, CAMP, CASQ2, CASS4, CCL2, CDK1, CDKL5, CEACAM1, CHCHD10, CLINT1, CXCL10, DCUN1D5, DLEC1, EIF3E, ERRFI1, F11R, F2RL3, FKBP6, GOLGA7B, GPHRA, HAUS4, HES6, HVCN1, HYAL2, IL20, IL36R, IL5, ILF3, ILK, INSM1, ITGB1, JAK1, KCNA5, KCNQ2, KDM2B, KIT, KLF5, LAPTM4B, LGALS9, LGR5, LIF, LIMK1, LMNA, M6PR, MAP1A, MAP4K4, MAPT, MNT, MT-ATP6, MTDH, NABP2, NAP1L2, NCK1, NFKBIA, NKX3-2, NR1D2, NR2F2, NTRK3, OR10K1, OR4N2, OVOL1, PER3, PIK3CB, PIP5K1B, PITX2, PLA2G2F, PON1, PRKD1, PRKDC, PRPSAP2, PSMB6, PSMC4, PSMD12, PSMD13, PTEN, PTGER2, PWWP3A, RAB7A, RAC1, RALA, RAP2A, REG3A, RGN, RHO, RNF4, ROCK2, RPL15, RPL22, RPL23A, RPS16, S100A12, SALL4, SDCBP, SELENON, SEPSECS, SHARPIN, SHH, SLAMF8, SLC1A2, SLC9A1, SMAD2, SMAD3, SMDT1, SPTAN1, STC1, STK11, SYNDIG1, SYT1, TAC1, TAF9B, TBX1, TFAP4, TIPE3, TLR4, TNFRSF1A, TRIM21, TRPM2, TTN, TWIST1, TYMS, UBASH3B, UBE2Z, UCP3, UGP2, ULBP2, UQCC2, XK, YWHAG, ZEB2
Column: bt-30-1-98-supple2.xlsx-GO_BP-Unnamed_765

Genes (149): ACLY, ACOD1, AICDA, APLN, ARHGDIG, ARNT2, ARRB1, ATF4, AURKC, BDH2, BMP7, C5AR1, CAMK1D, CAPN1, CASQ1, CBX8, CCL2, CCL3, CCL3L3, CD34, CD84, CEP76, CLEC4A, CLPP, CNTN2, DAPL1, ENPP1, FBXW9, FGFBP1, FKBP6, FZD5, GDPGP1, GLTPD2, GNPTAB, GPR173, GPRC5C, GRK1, IL27RA, IL6, ILK, INCA1, ING2, INKA2, INS, INSR, IPO5, ITGB2, ITSN2, JAK2, JPH4, KCNAB2, KCNQ3, KLF9, KLHL24, KRAS, LACRT, LATS1, LHX1, LIMS1, LPAR2, LTB4R2, LUM, MAEL, MAOB, MAPK8, MAPT, MCOLN1, METTL25B, MFF, MIIP, MOV10, MT-ATP8, NFKBIB, NHLRC2, NRXN1, NTN3, NUP37, OR4K2, OR6Y1, OXT, PAXBP1, PDK2, PDX1, PER2, PIAS1, PIK3CD, PIK3CG, PIP4K2B, PITX3, PON2, PPM1A, PPP2R2A, PPT1, PRKCQ, PRKN, PSMC3, PSMC5, PSMD13, PSME1, PSMF1, PTPRK, PYM1, RAC2, RAP1A, RASGRF1, RBM15, RGPD1, RIPK1, RPA1, RPL17, RPL23A, RPL24, RPS17, RUBCN, SCGB1A1, SCN7A, SHMT2, SLC1A3, SLC4A10, SLC9A1, SMAD4, SMYD2, SOD1, SPATA22, SPTB, STIM1, STK11, SYT4, TAF1, TBX1, TFDP1, TGFB1, TLR5, TMEM175, TMEM67, TNFRSF19, TNR, TSC1, TUB, TUSC3, TYR, UBE2O, UGT8, ULBP1, WNK3, XRCC2, ZEB2, ZFP36, ZMIZ1
Column: bt-30-1-98-supple2.xlsx-GO_BP-Unnamed_766

Genes (144): ABHD17A, ACOD1, ADAM9, APOL1, ARRB2, ASPDH, ATAT1, ATG5, ATP10A, BAD, BAG6, BCL11A, BMP5, BOD1, BSG, CCL11, CCL3L1, CCRL2, CD36, CD81, CDK5R1, CEACAM1, CHCHD6, COXFA4L3, CXCL10, DNAJC5, EIF3E, ELMO2, EPX, FADS1, FBXO48, H2AZ2, HAUS6, IL9, INHA, INPP5D, IRAK1, ITGB3, JAGN1, JAK3, JPH3, KCNB1, KCNS1, KLF5, KRAS, KRT1, LIF, LIMS1, MACROH2A2, MAGI2, MAP2K5, MAPK9, MAPKAPK3, MAPT, MARK1, MRE11, MRPL45, MT-CO1, NAF1, NBL1, NDUFC2, NFYA, NMT2, NMUR2, NR1H2, NR4A2, NTM, NUDT19, OR4Q2, OR6K3, OXTR, P2RY12, PAK3, PARP10, PAWR, PDCL3, PDK4, PIK3CG, PIN1, PLA2G6, PLEKHG6, POGLUT1, PON3, PPM1G, PRKCZ, PSEN1, PSMB7, PSMC4, PSMC6, PSME2, PTGER4, PURA, RAB44, RAC3, RARA, RB1, RBM17, RLBP1, RNF135, ROBO1, RPA2, RPL18, RPL24, RPL38, RPS18, RUVBL1, SCIMP, SEC16A, SHISA6, SKP1, SLC1A5, SLC20A1, SLC24A1, SLC34A1, SLC8B1, SMAD2, SMC3, SMURF1, SOD2, SPHK1, SPMIP6, SPTBN1, SQSTM1, STX4, SUFU, SUPV3L1, TACR3, TAF10, TBX2, TBX3, TFDP2, TGFB1I1, TMSB4X, TNFSF4, TP73, TRNT1, TULP1, TULP3, TYRP1, UBA52, UCK2, WNT4, XRCC5, ZNF16
Column: bt-30-1-98-supple2.xlsx-GO_BP-Unnamed_767

Genes (147): ABCC8, ADAMTS1, ADAMTS9, ANKRD53, ARF1, ARK2C, ATG12, ATM, ATP6V1E2, ATP8B2, B2M, BCS1L, BST2, C1QTNF12, C6, CASQ2, CAV1, CAVIN2, CCDC86, CCL2, CCL4, CCR2, CD28, CDC42, CDON, CDY2A, CLEC4A, COLEC11, CORO1B, DDRGK1, DGKI, EIF2AK2, EIF2AK4, EIF6, ENPP1, ENY2, FASTKD4, FBH1, FBXO48, FERMT1, HNF1B, IL10, INHBA, INS, IRAK1, ISL2, ITGA6, JUN, KCNS2, KIF14, KMT2E, LIG4, LMO1, LRP1, MAP2K1, MAP3K12, MAP3K7, MAS1, MT-CO2, NCAM1, NDE1, NDFIP1, NDUFAF2, NEUROG3, NFYB, NLGN3, NTN4, NYX, OR10J4, OR4K13, P2RX1, PARD6G, PCGF5, PDPK1, PDX1, PIK3R1, PIM3, PKD1, PLA2G10, PLCG1, PLPP1, POR, PPP2R2B, PRAMEF22, PRDM16, PSMB8, PSMC5, PSMD1, PSME1, PSMF1, PTAFR, PTGFR, PTGS2, PTH, PURB, RAB19, RAB33B, RAP1GAP, RARB, RHOA, RHOH, RIPK2, RIPOR1, RNF207, ROCK1, RPA3, RPH3AL, RPL18A, RPL26, RPS19, SARNP, SDC1, SGPL1, SLC18A2, SLC1A6, SLC26A6, SMAD4, SMAD5, SOD3, SPATA22, SPTBN2, STXBP3, SULT6B1, TAF7, TAL1, TBX5, TGFA, TGFB2, TIMELESS, TIPIN, TNF, TRPC5, TRPM3, TTYH1, TWIST1, UBB, UBE2I, UCP3, UMPS, USP11, USP45, UTP18, VCAM1, VNN1, YOD1, YWHAG, ZFYVE16
Column: bt-30-1-98-supple2.xlsx-GO_BP-Unnamed_768

Genes (144): AACS, ABCC8, ACKR3, ACTR3B, AGMO, AICDA, AIM2, AMBRA1, AR, ARFGAP2, ASIC1, ATG5, ATP10D, B3GNT5, BAG4, BAIAP2L2, BCL10, BCR, BLID, CACNG7, CALM1, CATSPER4, CAV3, CCL3, CCL5, CD151, CD4, CHRNA10, DEK, DNAJC3, ELOC, FERMT3, FOXH1, FOXP3, GFM2, GJA10, HES5, HGS, HSBP1L1, IL11, INHBB, INPP5B, IRAK1, IRF1, ITGB7, JPH4, KCNH2, KRIT1, LIMK1, LMO2, LRP6, LRP8, MAFB, MAIP1, MAP2K2, MAPK1, MAPKAPK2, MAS1, MCU, MRS2, MT-CO3, NCAM2, NEDD4, NFYC, NIBAN2, NLK, OCRL, OR11L1, OR4K17, P2RY1, PARD6B, PARG, PARP6, PCBP2, PDPK1, PEX2, PIK3R2, PINX1, PKD2, PLPP3, POMC, PPM1D, PPP2R2C, PRAMEF15, PRDM1, PRDM14, PRELP, PRKDC, PRKN, PROK2, PSMD2, PSME2, PTTG1, PVRIG, RAP2A, RARG, RPL19, RPL27, RPLP0, RPS20, RPS27A, SHC3, SKP2, SLC12A9, SLC1A7, SLC6A17, SMAD6, SOD1, SORD, SRC, STX19, STXBP5L, SYCP1, SYT1, SYVN1, TARBP2, TAT, TBX3, TCEAL7, TFB1M, TGFB1, TGFB3, THEMIS, TIPE3, TNFAIP3, TNFRSF11A, TNFSF4, TOMM5, TRIM23, TRPC6, TRPM7, TWIST1, TXNDC5, UBC, UBE2L3, UGT2B28, UGT2B4, UPP1, USP9X, VDR, VPS4B, YOD1, YWHAH, ZEB1
Column: bt-30-1-98-supple2.xlsx-GO_BP-Unnamed_769

Paper: PMC8724844 (part 118 of 138)
